Gene lists read by software from the paper's tables and supplementary files (Rummagene). Names were converted to human gene symbols, whatever the organism studied; row order is not kept.

Genes (8): CD4, CD68, CD8A, PDGFRB, PECAM1, PTPRC, SDC1, VEGFA
Column: 401_2025_2969_MOESM1_ESM.docx-0-Primary_antibody

Paper: PMC12738632
